Paper: PMC3217937 (part 13 of 20)
Source: Rummagene, which extracts columns of genes from supplementary tables. Genes are given as human symbols even where the study used another organism, and not in the table's order.

Column: 1756-0500-4-471-S5.XLS-sourceBatch660110-B-CLL_indolent_vs_progressive_Falt_S_et_al
Caption: In the total of 7**5**  Additional file 5Table S4. 72 differentially expressed gene sets  Click here for file
Genes (689): AAK1 ABCB7 ABCC10 ABCC8 ACOT13 ACTG1 ACVR1B ADAMTS2 ADCY6 ADD1 ADGRB2 ADIPOQ AKAP3 ALDH1A2 ALPG ALPK3 AMPD1 AMPH ANKRD28 ANXA10 AOC2 AP2A2 APEX1 APOC3 AQP1 ARC ARF4 ARFGAP2 ARFGEF2 ARHGAP1 ARL6IP5 ARMC8 ATAD2B ATF2 ATF6B ATM ATP6V1A ATP6V1E1 ATPAF2 ATRX ATXN7L3B AURKA B3GALT5 B4GALT1 BAG1 BAIAP2 BCAP29 BCL2L11 BCL9 BICDL1 BOLA2 BPHL BRCA1 BRD8 C14orf132 C1orf105 C2 C5orf15 CA1 CACNA1B CACNA1C CACNA1F CACNA2D1 CAD CALCR CARD10 CASK CASP8 CASR CAST CBFA2T2 CBX5 CCDC57 CCR9 CCT5 CCT6A CD36 CDC40 CDC42BPA CDC42EP1 CDH15 CDH16 CDKN2B CDKN2D CDS1 CEACAM3 CELA2B CENPB CENPC CEP104 CEP250 CHMP1A CHMP2A CHRNA4 CHRNB4 CKB CLBA1 CLC CLCC1 CLIC1 CLP1 CNN1 CNOT8 CNOT9 CNP CNTN2 COASY COL11A2 COL1A2 COL2A1 COL8A1 COL9A1 COPS5 COX11 CPB1 CPOX CPSF4 CRACDL CRAT CREM CRK CRYAA CSHL1 CSNK1A1 CSTF2T CTF1 CTIF CTNNA1 CTNNA2 CTNND1 CTSG CUL4A CYP19A1 CYP1A1 CYP2A13 CYP2C19 CYP2F1 CYP3A5 DCBLD2 DDR1 DDX10 DDX11 DEFB4A DES DGCR6L DHCR7 DLGAP5 DLK1 DMTN DMWD DMXL1 DNAJC13 DNAJC24 DOK1 DPH2 DPY19L1 DRC3 DRD1 DRD2 DSG3 DTNA DVL1 E2F4 E2F5 EAPP ECH1 EEA1 EEF1E1 EEIG1 EFNA3 EFNB2 EIF2S1 EIF3D ELAVL2 ELN ELOC EMID1 EMX1 ENOX2 ENTPD3 ENTREP3 EPHB4 ERAP1 ERBB3 ERBB4 ESR2 ETS2 ETV4 ETV6 EXOC6B EXOSC10 EXOSC2 FABP7 FAM114A1 FAM168B FAS FASLG FAT1 FBLN5 FBN1 FBXL2 FBXL7 FCER1A FCGR2B FCMR FGF18 FGF5 FGF8 FGFR2 FKBP1A FLOT2 FLRT2 FN1 FOLH1 FOLR1 FOSL2 FOXG1 FOXH1 FPGS FRMPD1 FUT5 FUT8 GABRB2 GABRR2 GADD45G GALK1 GAPDHS GATA3 GDPD5 GFER GFRA3 GIP GLOD4 GNAI3 GNAS GPC3 GRB10 GRIK2 GRIN1 GRM1 GRM4 GRP GTF2E2 GTF2H5 GUCA1B GYPB GYPE H1-0 H4C2 HARS2 HCRT HCRTR1 HDAC1 HDC HDDC2 HGFAC HK2 HLA-DPA1 HLA-DPB1 HNF1B HNF4A HNF4G HNRNPDL HNRNPF HOXC4 HOXD9 HP HS6ST1 HSF4 HSPA4L HYAL2 IAPP ICAM2 IDS IFNA21 IFNA6 IFNGR2 IGF1R IL17A ILK INSR IPO7 IQCK IQSEC2 IRGC ISG20L2 ISLR ITGA2B ITGA6 ITGAM IVL JAG1 JAK1 JAK3 KARS1 KCND3 KCNJ6 KCTD17 KDELR1 KDM6B KDR KIF11 KIF3C KIFAP3 KITLG KLF1 KLHL35 KRT16 KRT4 KSR1 L3MBTL1 LAMA1 LAMB3 LAMTOR5 LARP4B LASP1 LCT LECT2 LGALS8 LGMN LITAF LLGL1 LMNB2 LMOD1 LRP4 LRRC41 LSM14A LSM5 LY6G6C LY6G6D LYZL6 MADD MAGEA1 MAGEC1 MAGI1 MAN2A2 MAPK1 MAPK11 MARF1 MAST1 MAST3 MAST4 MAX MAZ MBTPS2 MDK MDN1 ME2 MEF2A MEIS1 MELTF MEP1A MEP1B MET MFAP3 MGRN1 MICAL2 MINDY2 MISP MKNK2 MLC1 MLLT11 MMP15 MMP24 MPP3 MRPL49 MS4A1 MSH6 MSI1 MSL1 MT1G MTHFS MTX1 MUC3A MYBPC3 MYCN MYD88 MYH10 MYL11 MYL12A MYO1B MYO7A MYOM1 MYT1 NAPG NCAPD2 NCAPH2 NDC80 NDUFA1 NDUFA6 NDUFAB1 NDUFAF1 NDUFAF3 NDUFB5 NEBL NF1 NFAT5 NFATC4 NFIB NFRKB NID2 NKX2-1 NKX3-2 NNAT NOL3 NONO NOP56 NPAT NPY NPY1R NR1H3 NR2F6 NRP2 NTRK3 OCRL OGG1 OR10H3 OR2F1 ORC4 OVOL1 OXCT1 P2RY10 PA2G4 PAEP PAFAH1B1 PAIP2B PARD6A PARP4 PAX3 PAX7 PBX1 PCBP3 PCK2 PCMT1 PCNA PDCD10 PDCD2 PDK3 PDPK1 PENK PEX13 PGC PGM5 PIGA PIK3R1 PKLR PKP1 PLA2G1B PLCG1 PLCG2 PLCL2 PLD2 PLEKHA6 PLG PLXNB1 PNOC PODXL POLD3 POLR2H POLR3D POP4 POU2F1 POU2F3 POU3F1 PPBP PPFIA1 PPFIBP1 PPP1CC PPP2R5C PPY PRELID3A PRIM2 PRKAB2 PRMT2IP PROCR PSG1 PSMA1 PSMA3 PSMA4 PSMB4 PSMB7 PSMC4 PSMD7 PTGER3 PTMS PTN PTPN6 PTPRC PTPRD PTPRF PTPRS PVALB PVR PWP1 PYGL RAB27A RAB2A RAB3GAP1 RAB4A RAB5A RAB8A RAC2 RAD23B RAD50 RAD51B RAD54L RAD54L2 RAN RASSF8 RBBP6 RBL2 RBMS3 RCAN2 RCE1 RECQL5 REN RET RFC1 RGS19 RHCE RHEB RHO RHOD RIDA RIPOR2 RNASEH1 RND2 RNF187 RNF4 RNF5 RPA2 RRP9 RUNX1 S100A1 SALL2 SASH3 SCG5 SCGB2A2 SCTR SDC4 SDHA SEC13 SEC16A SEC61B SERBP1 SERPINA4 SET SF3A3 SH3BP2 SIKE1 SIX3 SKAP2 SLC10A3 SLC11A1 SLC14A1 SLC16A3 SLC1A5 SLC22A14 SLC24A5 SLC25A40 SLC26A4 SLC2A2 SLC30A3 SLC35B1 SLC43A1 SLC5A1 SLC5A6 SLC61A1 SLC67A1 SLC6A8 SLC7A2 SLC7A5 SMG1 SMG5 SMYD5 SNAI2 SNX29 SNX4 SORBS3 SOX30 SP110 SPAG6 SPG11 SPOCK2 SPTB SQLE SREK1IP1 SRRT SSBP1 SSTR5 STAT3 STAT5A STC1 STK24 STX7 SULT1C2 SUMO1 SV2B SYNGR4 SYNPO TAGLN3 TBCD TCF20 TCF25 TCN2 TCOF1 TFDP1 TFF3 TGFB2 TGFBR2 TGM2 TGOLN2 TKTL1 TLR5 TMT1A TNFRSF4 TNK1 TNKS TOP3A TP53I11 TP63 TPM3 TPST1 TRAF2 TRAF3IP3 TRAK1 TRAPPC12 TRH TRIM16 TRIO TRIOBP TRIP13 TRPC6 TSPYL1 TTLL4 TUSC2 TWF2 TYRO3 UBE2G1 UBE2G2 UBE2I UBE2N UGT2B11 ULK2 UPK1B UPK3A UROD USP12 USP14 USP20 VAPA VAPB VCP VDAC1 VGLL1 VPS35L VPS9D1 VSIG4 VSTM4 VWA5A WDR82 WDTC1 WFDC8 WHAMM WHR1 WNK1 WNT2 WNT5A WSCD1 XK XPNPEP1 XRCC5 XRCC6 YAF2 ZBTB24 ZC3HAV1 ZDHHC18 ZFAND5 ZFHX2 ZMYND11 ZNF136 ZNF174 ZNF195 ZNF24 ZNF250 ZNF267 ZNF75D ZNF79 ZRSR2

Column: 1756-0500-4-471-S5.XLS-sourceBatch660110-Pediatric_AML_remission_vs_relapse_Yagi_T_et_al
Caption: In the total of 7**5**  Additional file 5Table S4. 72 differentially expressed gene sets  Click here for file
Genes (865): ABAT ABCA8 ABHD3 ABL1 ACAT2 ACP3 ACSL6 ACSM3 ACTB ACTL8 ACTN1 ACVR1 ADAM8 ADCY6 ADGRA3 ADGRG1 ADNP AGRP AHCYL1 AHNAK AHSA1 AIP AKAP9 AKR1B1 ALMS1 ALX3 AMD1 AMPD2 ANXA11 ANXA6 AOAH AP1G2 AP1S2 AP2B1 APLP2 APOBEC1 APPBP2 AQP3 AQP9 ARAP1 ARFGEF1 ARHGAP1 ARHGAP4 ARHGAP5 ARHGDIA ARHGEF1 ARHGEF10 ARHGEF7 ARL1 ARNT ARPC2 ARRB2 ASAH1 ASF1A ATF2 ATF6B ATG5 ATP5MC1 ATP6AP1 ATP6AP2 ATP6V0B ATP6V0C ATR ATXN7L3B B3GALT4 B4GALT6 BABAM2 BBLN BCAT1 BCHE BCKDK BCL10 BIN1 BIRC2 BIRC5 BMP2 BMP3 BMS1 BNIP3 BRD8 BRINP3 BST1 BTAF1 BTG1 C2 C7 CACNB2 CACNB3 CALCR CALM1 CALM3 CAMK2G CAMK4 CAND1 CAPN2 CAPRIN1 CAPZB CASK CASP2 CASP9 CBX7 CCL17 CCL7 CCN2 CCNA2 CCNC CCND1 CCND2 CCR1 CCR9 CCT2 CD1D CD200 CD37 CD47 CD63 CD68 CD80 CDC40 CDC42 CDH16 CDH2 CDK16 CDK3 CDK5R2 CDK8 CDKN1C CDO1 CDON CDSN CDV3 CDX2 CDYL CEBPB CEBPD CEBPZ CEP68 CETN2 CFAP20 CFD CFL1 CFP CHMP1A CHMP7 CHTOP CKAP4 CLCN7 CLIP2 COIL COPS2 COPS5 CORO1A CORO2A COX11 COX4I1 CPM CPN1 CPSF6 CPT1A CPZ CRABP2 CRIP1 CRKL CRYZ CSF3R CSN1S1 CSNK2A1 CSTA CSTB CTBS CTDNEP1 CTNND1 CTR9 CTSA CTSD CUL1 CUL7 CXCL10 CYB5A CYBA CYP19A1 CZIB DAD1 DAZAP2 DCAF8 DCTN1 DDHD2 DDI2 DDIT4 DDX1 DDX10 DEFB1 DEPDC5 DESI1 DHRS3 DHX15 DHX57 DIAPH1 DIMT1 DIP2C DLX2 DLX5 DNAH17 DNAJA1 DNAJC8 DNASE1 DNM1L DOCK2 DOK4 DOK5 DOP1B DPF2 DPY19L4 DUSP8 DYNC1I2 DZIP3 E2F1 ECD EDA EDEM1 EDRF1 EHD1 EIF4E EIF4EBP2 EIF4G1 EIF5 EIF5A EIF5B ELANE EML2 EMP3 ENG ENSA ENTPD1 ENTPD2 ENTREP2 EP300 EP400 EPS15 ERCC3 ERG ETS1 EVI2B EXOSC9 F13B FABP6 FADS1 FAM3C FAN1 FARSA FCGRT FGF5 FGL2 FGR FLNA FLNB FLRT1 FLT1 FMNL1 FMR1 FNTA FNTB FRAT2 FTL FUBP1 FUBP3 FUT4 G0S2 GABARAP GAD1 GALNT10 GARRE1 GATA3 GATD3 GBA1 GDF10 GDF11 GFPT1 GH2 GLMN GM2A GMFG GNA11 GNA15 GNAI2 GNAO1 GNAS GNAT1 GNB1 GNB2 GNB3 GNB5 GNL1 GNRH2 GOLGA8A GOSR2 GPI GPR20 GPRASP1 GPSM3 GPX1 GRB10 GREM1 GRIA1 GRK3 GRK5 GSTM5 GUCA2B GYG1 GYS1 H1-5 H2AC11 H4C2 HCK HCLS1 HDAC1 HECW1 HGF HIVEP2 HK2 HK3 HLA-A HLA-E HLA-F HMG20B HNMT HNRNPA3 HNRNPD HOPX HOXC6 HP HRAS HRC HSD11B1 HSD17B1 HSP90AA1 HSP90AB1 HSPA8 HSPB1 HSPD1 HSPE1 HTR2B HUWE1 IARS1 ICAM2 ICAM3 IFIT1 IFNA5 IFNGR1 IFNGR2 IFNW1 IFT88 IGFBP4 IL1RN IL33 IL5RA IL9R ILF3 IMPA2 IMPDH1 ING1 INPP5D INPP5E INSIG1 INSIG2 IQGAP1 IREB2 IRF3 ISCA1 ITGA6 ITGA8 ITGA9 ITGAX ITGB1BP1 ITPK1 KANK1 KAT2A KAZN KCNJ2 KCNV2 KCTD20 KDM1A KDM6B KDSR KLC1 KLK3 KLRC4 KLRK1 KPNA2 KRIT1 KTN1 KYAT1 LAMP1 LAMP2 LARS2 LCOR LDLRAD4 LGALS2 LILRA1 LILRA2 LILRA3 LILRB5 LIN7A LIPE LPAR2 LPCAT1 LPIN1 LRP4 LRRC42 LTB4R LTBR LUZP1 LY6G6D LYZ MAGEB1 MAGI1 MAN1C1 MAN2B1 MANBA MAP2K3 MAP4K1 MAP4K4 MAP4K5 MAPKAPK2 MAT2A MBD2 MBNL2 MECOM MED13 MED21 MED7 MEF2C MEN1 MEST METAP1 METTL18 MFN1 MGAT1 MIEF1 MNAT1 MORF4L2 MPDU1 MPI MPO MPPED2 MRE11 MRFAP1L1 MRPL9 MRS2 MRTFA MSH6 MTERF1 MTERF4 MTG1 MTMR3 MTMR6 MTMR7 MTREX MVP MXRA7 MYB MYC MYCN MYO1B MYO1F MYO5A NAB2 NAE1 NAGPA NAP1L4 NCAM1 NCBP2 NCK1 NCK2 NCKAP1L NCOR2 NCSTN NEMP1 NF2 NFATC3 NFYB NHP2 NIPA2 NME1 NOP2 NOP56 NOS2 NOX1 NPC2 NPRL2 NPTN NQO2 NR2C1 NR2F1 NRAS NRXN2 NSD2 NSDHL NUDT21 NUTF2 OAZ1 OCLN OGFR OLFML2A ORC1 ORC2 ORC5 OS9 OSBP P2RX4 P4HA1 P4HA2 P4HB PAK2 PAK5 PARP1 PCDH9 PCDHB11 PDE4B PDE4DIP PDE5A PDGFA PDIA6 PDK3 PDXDC1 PECAM1 PEX3 PEX7 PGD PGGT1B PHB1 PHF20 PHLPP1 PHTF1 PIGF PIK3CB PIM1 PITPNB PJA2 PKD2 PKP1 PLA2G2A PLAAT3 PLCE1 PLCL1 PLD3 PLK4 PLXNA2 PLXNC1 PML PMM1 PMS1 PNISR PNMT PNN PNO1 PNP PNPLA2 POGZ POLB POLD2 POLD4 POLR1C POLR2I POLR2J PPP1R13B PPP1R16B PPP1R3C PPP2CB PPP2R1A PPP2R5C PPP2R5D PPP3CA PRDX4 PRKCI PRKD2 PRPF4 PRPF40A PRPF6 PRPS1 PRRC2B PSAP PSIP1 PSMB10 PSMC6 PSMD11 PSMD12 PTCH1 PTGER3 PTGES3 PTK2 PTP4A3 PTPN14 PTPN18 PTPRG PUM1 PUM2 PURA PWP1 PWP2 RAB27A RAB29 RAB32 RAB5A RAC2 RAD23B RAD52 RAD9A RALA RALGAPA1 RAN RAP1GDS1 RAP2C RARG RASGRP2 RASSF2 RB1 RB1CC1 RBFA RBM3 RBM34 RBM39 RBM5 RCN2 RDX RECK RELA REN RFC2 RFC3 RFX3 RFX5 RGS12 RGS16 RGS19 RGS2 RHEB RHOBTB3 RHOG RIBC2 RIN1 RIPOR2 RMND5A RNASE2 RNH1 RNMT RO60 RORB RPS3A RPS6KA3 RPS6KB1 RRAS2 RRM2 RUFY3 RUNDC3A RUVBL1 RXRA RYK RYR3 S100A10 S100A11 S100A13 S100P SAP18 SART3 SAT1 SCCPDH SCD SDF2 SEC16A SEC23IP SECTM1 SELPLG SEMA5A SERBP1 SERPINA6 SERPINB1 SERPINB3 SERPINE1 SERPING1 SET SF3B1 SGSM3 SH3BP1 SH3BP2 SHOC2 SIPA1L3 SKIC2 SKIL SKP1 SLBP SLC10A3 SLC13A2 SLC1A4 SLC1A5 SLC25A20 SLC25A36 SLC25A4 SLC35D2 SLC39A14 SLC39A8 SLC4A3 SLC5A12 SLC6A11 SLC75A1 SLC9A8 SMAD4 SMARCA5 SMARCC1 SMARCD3 SMC1A SMC4 SMG1 SMG5 SNAP23 SNX4 SOCS2 SORCS3 SPI1 SPIB SPRY2 SPRYD7 SPTBN1 SPTBN2 SQLE SRC SREK1IP1 SRGN SRPK1 SRSF10 SRSF2 SRSF3 SRSF6 SRSF8 SS18 SSB SSBP2 SSPN SSR1 STAR STARD13 STK17B STX11 STX16 STXBP2 SUMO1 SUN2 SV2A SYNGR2 TAF11 TAF2 TAF5 TAL1 TALDO1 TARBP1 TAX1BP1 TBC1D5 TBPL1 TCEAL1 TCERG1 TCF12 TCIRG1 TECR TEX261 TFCP2 TFDP2 TFRC THOC2 TIMELESS TIMM17A TK1 TKT TLL1 TLN1 TM2D1 TMEM109 TMEM151B TMF1 TMSB15A TMSB4X TNFAIP2 TNFAIP6 TNFRSF11A TNFRSF1B TNPO1 TOB1 TOGARAM1 TOM1 TOP2B TOP3A TPP1 TPR TRIAP1 TRIM27 TRIM33 TRIM44 TRPC4AP TSLIG3A TSPAN3 TSPAN6 TSPO TTC22 TUSC3 TXK TXNL1 TYMP TYMS TYRO3 TYROBP U2AF2 UBAP2L UBE2D1 UBE3A UBXN4 UBXN7 UBXN8 UCK2 ULK2 URM1 USF2 USP13 USP34 USP4 USP9X UTP14C UTP3 VAMP4 VASP VAT1 VDAC1 VGF VGLL4 VLDLR VPS13D VSNL1 VWA5A WARS1 WAS WASF1 WDR13 WDR45B WDR77 WNT6 WT1 XPO1 YWHAE ZBED4 ZBTB1 ZBTB20 ZC3HAV1 ZDHHC18 ZEB2 ZKSCAN1 ZMYND8 ZNF117 ZNF160 ZNF185 ZNF197 ZNF24 ZNF253 ZNF41 ZNF43 ZNF609 ZNF84 ZSCAN9

Column: 1756-0500-4-471-S5.XLS-sourceBatch660110-HCC_metastasis_vs_no_Ye_Q_-H_et_al
Caption: In the total of 7**5**  Additional file 5Table S4. 72 differentially expressed gene sets  Click here for file
Genes (2050): AAR2 ABCA3 ABCA4 ABCB1 ABCC1 ABCC2 ABCC3 ABCC5 ABCC6 ABCE1 ABCG2 ABHD13 ABHD5 ABI1 ABI2 ABL1 ABL2 ABLIM3 ABRAXAS2 ABT1 ACADSB ACAN ACBD5 ACHE ACIN1 ACKR3 ACLY ACOT8 ACOX3 ACP5 ACTL6A ACTN1 ACTN2 ACTN4 ACTR3 ACTR8 ACVR1B ACVRL1 ADAM12 ADAM17 ADAM9 ADAMTS2 ADAP2 ADCY3 ADCY4 ADCY7 ADCYAP1R1 ADD1 ADD3 ADGRB2 ADGRG1 ADGRV1 ADH1A ADNP ADORA3 ADPRS ADRB3 AFF1 AFP AGAP3 AGFG1 AGGF1 AGPS AHNAK AJUBA AKAP10 AKAP9 AKNA AKR1B10 AKR1C1 AKR1C4 AKT2 ALAS1 ALDH1A3 ALDH3A1 ALDH3B1 ALDH6A1 ALDOA ALG11 ALG9 ALKAL2 ALPG ALS2CL ALYREF AMPH AMZ2 ANG ANGPT2 ANK3 ANKHD1 ANKRD1 ANKRD11 ANKRD28 ANKRD36 ANKRD50 ANOS1 ANPEP ANXA1 ANXA11 AOC3 AP1G1 AP1G2 AP1S1 AP1S2 AP2S1 AP3M1 AP4M1 APBB2 APC APMAP APOA1 APOBEC3C APOE APP APPL1 AR ARAP3 AREG ARF6 ARFGEF2 ARHGAP11A ARHGAP26 ARHGAP27 ARHGAP33 ARHGAP35 ARHGAP5 ARHGEF18 ARHGEF2 ARHGEF5 ARHGEF6 ARHGEF7 ARID1A ARID4A ARID4B ARIH1 ARL3 ARL5B ARL6IP1 ARMCX5 ARNT2 ARPC2 ARPC5 ARPC5L ARSL ASB2 ASB4 ASCC3 ASGR1 ASH2L ASIC1 ASIC2 ASPH ASS1 ASXL1 ATAD2B ATAD3C ATCAY ATF1 ATF2 ATF7 ATG13 ATG3 ATL3 ATP10B ATP2A2 ATP2B1 ATP4B ATP6AP1 ATP6V0A1 ATP6V0B ATP6V1G1 ATP6V1G2 ATP9A ATP9B ATR ATXN2 AUH AURKA AURKB AXIN2 AXL B4GALT1 B4GALT3 B4GALT5 BACH1 BAGE BAIAP2 BAK1 BARX2 BASP1 BAZ2B BBS9 BCAM BCAP31 BCAS2 BCAT1 BCAT2 BCL6 BCR BFSP1 BHLHE41 BHMT BID BLCAP BLZF1 BMP7 BMP8B BMPR1A BMPR2 BMS1 BNIP2 BPTF BRAT1 BRCA1 BRCC3 BRD3 BRD8 BRD9 BRME1 BRPF3 BRWD1 BSN BST1 BTBD6 BTN2A1 BTN3A1 BTRC BUB3 BUD23 C11orf58 C11orf71 C11orf96 C12orf42 C12orf57 C14orf119 C16orf78 C1D C1QBP C1orf174 C22orf39 C2orf42 C5orf22 CACNG1 CADM2 CALCA CALCOCO2 CALD1 CALU CAMK1 CAMK2G CAMK2N1 CAMKK2 CAMSAP1 CAMTA1 CAP1 CAP2 CAPN1 CAPN3 CAPRIN1 CARMIL2 CARS1 CASP10 CASP3 CASP6 CBFA2T2 CBLN1 CBX1 CCDC159 CCDC25 CCDC57 CCDC6 CCDC92 CCDC93 CCN5 CCNB1 CCNC CCND1 CCND2 CCND3 CCNH CCNL2 CCR3 CCSER2 CCT2 CCT4 CCT7 CCZ1 CCZ1B CD101 CD163 CD1A CD200 CD24 CD247 CD36 CD37 CD40 CD47 CD5 CD70 CD72 CD84 CD8A CD8B CD93 CDC20 CDC25C CDCA4 CDH4 CDH5 CDK11B CDK16 CDK17 CDK18 CDK3 CDK5R1 CDK8 CDK9 CDKN2A CDR2 CDR2L CDS1 CDS2 CDT1 CEACAM8 CEBPG CELA3A CELF1 CELF3 CENPA CENPC CENPE CEP104 CEP126 CEP170 CEP192 CEP290 CEP68 CERS5 CES1 CETN3 CFAP410 CFP CHAC2 CHAF1B CHD1 CHD1L CHEK1 CHKB CHL1 CHML CHMP1A CHMP2A CHN2 CHST15 CHUK CKAP5 CLCA1 CLCN3 CLCN5 CLCN7 CLCNKB CLDN10 CLDN18 CLDN7 CLINT1 CLIP3 CLIP4 CLK3 CLMN CLP1 CLPX CLTA CLTB CMYA5 CNN1 CNOT2 CNOT8 CNR2 CNTN1 COL14A1 COL16A1 COL1A1 COL2A1 COL4A3 COL4A6 COL5A2 COL8A1 COMMD1 COMMD10 COPA COPS5 COQ8B CORO2A CORO2B COX11 COX4I1 COX5A COX7A2L CPA1 CPNE1 CPOX CPSF6 CR2 CREBBP CREBRF CRHR1 CRIP1 CRIPT CRISPLD1 CRISPLD2 CROT CRTAP CSF2 CSF3R CSNK1D CSTF1 CSTF2 CSTF3 CTDSP2 CTH CTHRC1 CTNNA1 CTNNA2 CTNNAL1 CTNND2 CTR9 CTRB1 CTRC CTSL CTTN CUL1 CUL2 CUL5 CXCL13 CXCL3 CXCL5 CXCL9 CXCR6 CYB5A CYB5B CYBB CYFIP1 CYFIP2 CYP19A1 CYP1B1 CYP24A1 CYTH1 CYTH3 DAP3 DAW1 DAXX DBF4 DBI DCAF10 DCAF5 DCAF7 DCAF8 DCBLD1 DCBLD2 DCLRE1A DCTN6 DCUN1D4 DDC DDO DDX11 DDX18 DDX23 DDX39A DDX46 DDX5 DDX6 DEDD DEGS1 DEK DENND2B DENND2D DEPDC5 DERL1 DFFA DGKG DGKI DGKZ DHCR24 DHCR7 DHODH DHRS12 DHX15 DHX38 DHX40 DHX57 DICER1 DIDO1 DIO2 DIRAS2 DKC1 DLAT DLD DLG2 DLGAP5 DLK1 DMD DNA2 DNAAF9 DNAJB4 DNAJC11 DNAJC13 DNAJC4 DNAJC7 DNAJC8 DNAJC9 DNASE1 DNASE1L1 DNM1 DNM2 DNMT3A DNPEP DNTTIP2 DOCK2 DOCK5 DOCK6 DOHH DOK1 DOK5 DOLPP1 DOP1B DPF2 DPP6 DPP8 DPP9 DPY19L4 DRAM2 DRC4 DRG2 DSC2 DSG2 DSG3 DTNBP1 DTX3L DTYMK DUSP26 DUSP4 DYNC2I1 E2F5 ECE2 ECPAS EEF1A1 EEF1D EEF2 EFEMP2 EFNA1 EFNA3 EFR3A EFTUD2 EGF EGFL8 EGFR EGR3 EHBP1 EHD1 EHHADH EHMT2 EIF1B EIF2AK3 EIF2B1 EIF2B2 EIF2S1 EIF2S3 EIF3C EIF3H EIF3M EIF4A1 EIF4G3 EIF6 ELAVL4 ELF4 ELF5 ELK3 ELL ELMO1 ELP1 EMD EMG1 EMP2 ENDOD1 ENDOG ENO2 ENTREP3 EP400 EPAS1 EPB41 EPB42 EPHA5 EPHA7 EPHB1 EPHB2 EPHB3 EPHB4 EPS8L1 ERC2 ERCC8 ERF ERICH3 ERLIN1 ESD ESF1 ESS2 ETHE1 ETV5 ETV6 EVL EXO1 EXOSC10 EXOSC4 EXPH5 EZR FAABTP FADS1 FAM107B FAM120B FAM133B FAM13A FAM168B FAM184A FAM20A FAM216A FAM219B FAM3C FAM78A FAM91A1 FANCC FAP FASTK FAT3 FAU FBF1 FBLN2 FBN2 FBRSL1 FBXL18 FBXL5 FBXL7 FBXO28 FBXO46 FCHO2 FDCSP FDXR FEN1 FERRY3 FHL3 FIG4 FKBP4 FLI1 FMOD FN1 FNIP1 FNIP2 FNTA FOSB FOSL2 FOXN3 FOXRED1 FRS3 FSTL3 FTO FTSJ3 FUNDC2 FUT3 FUT8 FUZ FYTTD1 FZD2 G3BP1 G3BP2 GAB1 GAB3 GABRA5 GABRE GALK1 GALNT1 GAMT GATA1 GBA1 GBE1 GBF1 GBP1 GCFC2 GCG GCLM GCN1 GCNT2 GCOM1 GDF11 GDI1 GEMIN7 GEMIN8 GET1 GFER GGCT GGH GIPC1 GJA1 GLCE GLG1 GLIPR1 GLRB GLRX3 GLT8D1 GMFG GMPR GNA13 GNA15 GNAI2 GNAL GNB1 GNB5 GNG11 GNG3 GNPDA1 GOLGA8B GOLIM4 GOSR1 GPA33 GPATCH11 GPATCH8 GPBP1 GPCPD1 GPD1 GPI GPR137 GPR17 GPX7 GPX8 GRIA2 GRK5 GRM4 GRM7 GRSF1 GRWD1 GSDME GSTA2 GSTA3 GSTA4 GSTT1 GTF2H1 GTF2H4 GTF3A GTPBP6 GUCA2B GUCY1A2 GUCY1B1 GUCY2C GUK1 GUSB GZMM H2AC18 H2AC8 H2AX HADHA HAT1 HAUS2 HAX1 HBZ HCCS HCFC2 HCRT HDAC5 HDC HDLBP HECTD4 HELZ HEMGN HERC4 HES1 HESX1 HEXA HEY1 HHEX HIBCH HIF1A HIF3A HINT1 HIPK1 HIPK2 HK2 HLA-DOA HLA-DQA1 HLTF HLX HMG20A HMGA2 HMGB1 HMGB2 HMGXB3 HMMR HNRNPH3 HNRNPR HOMER1 HOOK2 HOXB13 HOXB7 HPCAL1 HPCAL4 HS3ST1 HSD17B12 HSDL2 HSPA12A HSPA14 HSPA1L HSPA8 HSPA9 HSPH1 HYLS1 IARS2 ICAM2 IDH3A IDH3B IDO1 IFIH1 IFIT5 IFRD1 IFRD2 IFT25 IFT52 IFT88 IGF1R IGF2BP3 IGFBP3 IGHMBP2 IKBKB IKBKE IL10RB IL12A IL18R1 IL1B IL22RA1 IL2RB IL3RA IL4 IL6 ILDR1 IMPA2 IMPACT IMPDH1 INAVA ING2 INHA INPP5B INPP5E INPP5K INSM1 INTS10 IP6K1 IQGAP2 IREB2 IRF2 IRF2BP2 IRF7 IRF9 IRX5 ISCU ITGA2 ITGA3 ITGA4 ITGA5 ITGA9 ITGAM ITGAX ITIH4 ITPR3 IVD IVNS1ABP JADE2 JAG2 JAK1 JAKMIP1 JAKMIP2 JMJD1C JMJD6 JMJD8 JOSD1 JRKL JUN JUP KALRN KANSL3 KAT5 KATNA1 KATNB1 KBTBD2 KCNA5 KCNAB2 KCNE3 KCNJ12 KCNJ9 KCNMB3 KCNS3 KDELR2 KDELR3 KDSR KEAP1 KHSRP KIAA0319L KIAA0930 KIF11 KIF13B KIF1B KIF1C KIF20A KIF22 KIF23 KIF2A KIF2C KIF3C KIFBP KL KLF1 KLF16 KLF5 KLF6 KLHL28 KLHL42 KLK11 KMT5B KNOP1 KNTC1 KPNB1 KPTN KRIT1 KRT1 KRT15 KRT17 KRT8 KRT81 KYNU LACTB2 LAD1 LAIR1 LAMP2 LANCL1 LANCL2 LARP1 LARP6 LASP1 LBR LCMT1 LCMT2 LDAF1 LDAH LDLR LEMD1 LETM1 LFNG LGALS3BP LHFPL2 LILRA2 LILRB3 LIMK1 LIMS1 LIN7A LITAF LLGL2 LMNA LMTK1 LPCAT4 LPGAT1 LPIN1 LPL LPP LRBA LRP6 LRPPRC LRRC14 LRRC37A2 LRRC41 LRRC58 LRRC59 LRRN3 LSM1 LSM7 LTB LTBP4 LTBR LTF LY9 LYAR LYN LZTS2 MACF1 MACIR MACO1 MAD2L1 MADD MAFG MAGEA9 MAGEE1 MAN1A2 MANF MAP2K5 MAP3K5 MAP3K6 MAP4 MAP4K4 MAPK12 MAPK1IP1L MAPK4 MAPK6 MAPK7 MAPK8 MAPKAPK3 MAPKAPK5 MAPRE3 MARCKS MARF1 MARK3 MARS2 MAST2 MAST3 MAT2A MATK MATR3 MAZ MBD2 MBD3 MBD4 MBNL1 MBNL3 MCL1 MCM7 MCM9 MCU MDFI MDFIC MDH2 MDN1 ME2 MEAK7 MED1 MED13L MED14 MED19 MED22 MED27 MED29 MED6 MED7 MEF2D MEGF8 MESD METAP2 METRN METTL21A METTL25B MFAP3 MFAP3L MFAP5 MFN2 MGAT1 MGAT2 MIA2 MICAL2 MICOS10 MIDEAS MIDN MINDY1 MKI67 MKNK1 MKRN1 MLEC MLLT1 MMP10 MMP19 MMP9 MMRN1 MMS19 MOAP1 MOB3B MOCS1 MOCS3 MORC3 MORF4L2 MPC2 MPDZ MPHOSPH6 MPHOSPH8 MPLKIP MPO MPST MPZL1 MPZL2 MRGPRF MRI1 MRM2 MRNIP MRPL13 MRPL28 MRPL3 MRPL30 MRPL43 MRPS10 MRPS14 MS4A1 MSH4 MSLN MT1E MT1F MTARC2 MTF1 MTF2 MTHFD2 MTMR3 MTMR4 MTMR6 MTMR9 MTRF1 MTSS1 MTUS2 MUC1 MXRA5 MYBPH MYD88 MYEOV MYH11 MYH2 MYH3 MYL5 MYL6B MYO10 MYO1D MZT1 N4BP1 N4BP2L2 NAA30 NAAA NACAD NANS NAP1L4 NAPG NBL1 NBN NCAPD3 NCK1 NCOA6 NCS1 NCSTN NDUFA1 NDUFB2 NDUFV1 NECAB2 NECAP2 NEDD4 NEDD8 NEDD9 NEFH NEIL1 NEIL2 NEMP1 NEURL1B NFATC1 NFIX NFKB1 NFKBIZ NFRKB NFU1 NFX1 NGEF NGF NHERF1 NHLH1 NHLRC3 NIPAL3 NISCH NKRF NKX3-2 NMT1 NNAT NOL8 NOMO1 NONO NOP2 NOP56 NOS1 NOS2 NOS3 NOXA1 NPEPPS NPFF NPRL3 NPTN NPTX1 NR1D1 NR1D2 NR1H4 NRARP NRAS NRBF2 NRG1 NRGN NRXN1 NSF NTM NUBP1 NUDCD2 NUDT14 NUDT16 NUDT21 NUP205 NUP35 NUP62 NUP93 NUTF2 NVL OAF OCA2 OPA1 OPRL1 OR51E2 ORC4 ORC6 OSTF1 OTUD3 OXCT1 OXSR1 P2RX7 P2RY13 P3H2 P3H3 P3H4 PA2G4 PABPC1 PAK6 PALM PAM PANK3 PARG PARP1 PASK PATJ PBX3 PCBD1 PCBP2 PCDH11Y PCDHGC3 PCF11 PCNX1 PCYT1A PDAP1 PDCD1 PDCD11 PDCD2 PDCD4 PDCD6 PDE1A PDE1C PDE4D PDE5A PDE8A PDIA2 PDIA3 PDK1 PDK3 PDLIM1 PDLIM5 PDP2 PDRG1 PDS5A PDZK1 PEG10 PELP1 PES1 PEX14 PEX2 PFAS PFDN4 PFKFB3 PFKL PFKM PGAM1 PGM3 PGR PHF14 PHF20 PHF3 PHIP PHLPP1 PHTF2 PI4KB PIGA PIK3CB PIK3R3 PIK3R4 PIM1 PIN1 PIP5K1A PIP5K1C PITX2 PIWIL4 PKD2 PKDCC PKNOX1 PKP1 PLA2G12A PLA2G1B PLA2G6 PLAAT4 PLCB2 PLCH2 PLD1 PLD2 PLEKHA7 PLEKHF2 PLEKHH2 PLIN2 PLOD2 PLOD3 PLPP5 PLPPR4 PLRG1 PLSCR1 PLXNB1 PLXND1 PM20D2 PMAIP1 PMEPA1 PMS1 PNLIPRP2 PNMA1 PNN PNRC1 POC1B PODXL POLA1 POLA2 POLD3 POLR1D POLR2B POLR2E POLR3D POLR3G POLR3GL POMGNT1 POP7 POSTN POU2F1 POU2F2 POU6F1 PPIG PPIP5K2 PPM1D PPM1G PPP1R12B PPP1R2 PPP1R26 PPP2R5B PPP3R1 PPP4C PPP6C PPRC1 PPT2 PPWD1 PRB2 PRCC PRCP PREB PRELP PRIM1 PRKACA PRKCA PRKCD PRKCE PRKCH PRKCQ PRKCSH PRKCZ PRKD3 PRKDC PRMT2 PRMT2IP PRMT3 PRP4K PRPF3 PRPF38B PRPF8 PRR3 PRR4 PRR5 PRUNE1 PSAT1 PSG1 PSMA1 PSMB2 PSMB7 PSMC3 PSMC5 PSMD11 PSMD3 PSMD4 PSMD6 PSME4 PSMF1 PTAFR PTBP3 PTEN PTGFR PTK2 PTPN1 PTPN11 PTPN18 PTPN6 PTPRA PTPRB PTPRG PTTG1 PUF60 PUM1 PUS10 PYCR1 QPCT QRICH2 QSOX2 RAB22A RAB27A RAB28 RAB3A RAB3GAP1 RAB3IL1 RAB3IP RAB5A RAB5C RAB6A RAB8A RAB9A RAB9B RABGAP1L RAD23B RAD54L RALGAPA2 RAMP1 RANBP6 RANBP9 RAP2A RAPGEF1 RAPGEF2 RARG RARRES1 RASSF7 RBBP7 RBBP9 RBFOX2 RBL1 RBM10 RBM28 RBM5 RCN1 RDH10 RDH11 RDX RECK REEP3 REG1B RELB RELCH REN RETSAT RFC3 RFC5 RFK RFTN1 RFX3 RFX5 RGMA RGPD8 RGS11 RGS20 RHAG RHBDD1 RHD RHEB RHOD RHOG RIMS1 RIPK1 RMDN2 RMI2 RNASEH1 RNF114 RNF166 RNF181 RNF182 RNF185 RNF187 RNF213 RNF220 RNF5 RNF7 RNMT RO60 ROBO1 ROCK1 ROM1 RORA RPA1 RPA2 RPIA RPL10L RPL17 RPL31 RPL37A RPL38 RPL7L1 RPL9 RPLP1 RPP21 RPP38 RPS14 RPS16 RPS20 RPS24 RPS27L RPS28 RPS29 RPS3 RPS4Y1 RPS6KA4 RPS6KB1 RPS6KL1 RPS7 RRAGA RRAS RRM1 RSPO4 RSRC1 RTCB RTKN RTL8A RUBCN RUFY3 RUSC2 RWDD1 RXRA RYK RYR1 RYR3 S100A5 S100A7 S100P S100PBP SAA1 SAFB2 SAR1A SARM1 SART1 SASH1 SBF1 SCAMP1 SCARB2 SCG2 SCGB2A1 SCN1B SCN3B SCN7A SCRG1 SDCBP2 SDHC SEC14L1 SEC16A SEC22B SEC23B SEC24C SEC24D SEC31A SEC61B SEC63 SELP SEMA3A SEMA3B SEMA5A SEMG1 SENP7 SEPHS2 SERF1B SERINC3 SERP1 SERPINB1 SERPINB5 SERPINB6 SERPINB7 SERPINB8 SERPINB9 SERPINI1 SERTAD2 SESN1 SESN2 SETD1A SETX SF3B1 SF3B2 SFRP1 SFXN2 SGCB SGPP1 SGSM2 SGTA SH2D2A SH2D5 SH3BP1 SH3BP5 SH3D19 SH3GLB1 SH3PXD2A SHC3 SHMT1 SHMT2 SIGLEC5 SIM2 SIRT4 SKAP2 SKIC3 SKIL SLC10A2 SLC11A2 SLC12A1 SLC12A2 SLC12A7 SLC12A8 SLC16A1 SLC16A4 SLC16A6 SLC19A1 SLC1A1 SLC1A4 SLC1A7 SLC20A1 SLC20A2 SLC24A1 SLC24A4 SLC25A46 SLC26A2 SLC27A3 SLC2A4 SLC30A1 SLC30A4 SLC38A7 SLC39A14 SLC39A6 SLC41A1 SLC43A1 SLC4A1 SLC4A2 SLC52A2 SLC60A1 SLC66A3 SLC6A13 SLC6A4 SLC75A1 SLC7A11 SLC8A1 SLC9A1 SLC9A9 SLCO1A2 SLCO3A1 SLIT1 SLIT3 SLITRK2 SLK SMAD1 SMAD3 SMAD4 SMARCC1 SMC1A SMC4 SMDT1 SMIM11 SMIM12 SMIM19 SMN1 SMNDC1 SMPDL3B SMYD2 SMYD5 SNAP29 SNAP91 SNAPC4 SNAPC5 SND1 SNRNP200 SNRPB SNRPE SNX17 SNX19 SNX21 SNX30 SOCS3 SOD2 SOS2 SOX6 SP140 SP3 SPACDR SPAG1 SPATA2L SPCS1 SPG11 SPG21 SPOCK3 SPRR1B SPSB1 SPTAN1 SPTBN1 SRGAP2 SRP14 SRP72 SRSF11 SRSF4 SRSF8 SSNA1 SSRP1 ST6GALNAC2 ST7 STAC3 STAMBP STAMBPL1 STAU2 STC2 STIM1 STK26 STK39 STN1 STOML1 STON1 STUB1 STX6 STXBP2 SUCO SUPT6H SUPT7L SUSD6 SWT1 SYK SYN2 SYNDIG1L SYNJ1 SYNJ2 SYNM TAB2 TACC1 TACSTD2 TAF11 TAF1D TAF2 TAF6 TAF7 TANC2 TANK TBC1D10B TBC1D15 TBC1D16 TBC1D5 TBC1D8B TBL1X TBX19 TCERG1 TCF4 TCF7L2 TCHP TCIRG1 TCP10L TCTN1 TDRD6 TDRKH TEAD1 TEAD3 TEC TEDC1 TELO2 TENT2 TERF1 TERF2IP TESK1 TESPA1 TET3 TF TFAM TFAP2B TFAP2C TFDP1 TFE3 TGFBR1 TGIF1 TGM4 TGOLN2 THADA THAP6 THAP8 THBS1 THBS2 THEM4 THOC1 THOC6 TIA1 TICAM1 TIMM17B TIMM8A TIMP1 TLE1 TLE3 TLK2 TLR2 TM9SF4 TMCC3 TMCO1 TMCO6 TMED1 TMED10 TMED9 TMEM101 TMEM106A TMEM130 TMEM185A TMEM214 TMEM41B TMEM50B TMEM87A TMEM87B TMEM9 TNF TNFRSF10B TNFRSF12A TNFRSF21 TNFSF10 TNFSF13 TNNT2 TNPO1 TNPO2 TNRC6B TNRC6C TNXB TOB1 TOB2 TOM1L2 TOMM40 TOP1 TOP3A TOR1AIP2 TP53 TP53BP2 TP53I3 TPCN1 TPM2 TPM3 TPO TRA2A TRAF3 TRAF6 TRAK2 TRANK1 TRAP1 TRIB1 TRIB2 TRIM21 TRIM23 TRIM26 TRIM29 TRIM33 TRIP10 TRIP4 TRIR TRIT1 TRMT1 TRMT13 TRMT61B TROAP TRPC3 TSC1 TSC2 TSC22D1 TSEN15 TSEN54 TSPAN2 TSPAN6 TSPAN8 TSPYL5 TSR2 TTC14 TTC28 TTC38 TTI1 TTK TTLL4 TTLL5 TTN TTPA TUBG1 TUBGCP2 TULP1 TXN TXNDC9 TXNL1 TXNL4A TXNRD1 TYK2 U2AF1 U2SURP UBA7 UBAP2L UBC UBE2A UBE2D1 UBE2O UBE2Q1 UBE3B UBR1 UBXN4 UBXN8 UGCG UGGT1 UGT2B11 UGT2B17 UGT2B4 UGT8 ULK1 UNC5B UPK3A UQCC5 UQCRB UQCRC2 UROS USF3 USO1 USP12 USP14 USP15 USP40 USPL1 VAC14 VAMP3 VAMP4 VAMP8 VAPB VASH1 VAV3 VBP1 VCAN VDAC1 VDAC2 VDAC3 VEGFB VENTX VPS26C VPS29 VPS36 VPS41 VPS45 VPS4B VPS52 VRK1 VTCN1 VWA8 WAC WARS1 WASF2 WBP1L WDFY2 WDR33 WDR37 WDR48 WDR7 WDTC1 WEE1 WNK2 WNT11 WRN WTAP WWTR1 XAB2 XAF1 XBP1 XPO1 XRCC6 XRN1 YARS1 YES1 YJU2 YPEL3 YRDC YTHDF3 YWHAZ YY1 ZBED4 ZBTB11 ZBTB17 ZBTB24 ZBTB34 ZBTB4 ZBTB43 ZBTB48 ZC3H11A ZC3H12A ZC3H13 ZCCHC10 ZCCHC2 ZEB1 ZER1 ZFP36L1 ZFYVE26 ZFYVE27 ZKSCAN4 ZKSCAN7 ZMYM2 ZMYM3 ZMYM4 ZMYND10 ZNF134 ZNF142 ZNF143 ZNF174 ZNF185 ZNF189 ZNF200 ZNF211 ZNF217 ZNF24 ZNF263 ZNF281 ZNF320 ZNF331 ZNF335 ZNF354A ZNF358 ZNF37A ZNF395 ZNF398 ZNF408 ZNF415 ZNF451 ZNF507 ZNF512 ZNF516 ZNF592 ZNF605 ZNF609 ZNF646 ZNF687 ZNF75A ZNF76 ZNF766 ZNF780B ZSWIM8 ZW10 ZWINT
